Source: Rummagene, which extracts columns of genes from supplementary tables. Genes are given as human symbols even where the study used another organism, and not in the table's order.

Genes (8): C5, C6, C2, C12orf57, C9, C4A, C3, C7
Column: DataSheet1.docx-2-Name

Paper: PMC12323384
